Gene lists read by software from the paper's tables and supplementary files (Rummagene). Names were converted to human gene symbols, whatever the organism studied; row order is not kept.

Genes (8): SATB2, POU3F2, BCL11B, FOXG1, GFAP, HOPX, PAX6, FABP7
Column: 41598_2023_35077_MOESM1_ESM.docx-2-Antigen
Caption: slightly differences in organoid size with different cell lines as shown in Supplementary data **S1**  Supplementary Information

Paper: PMC10183460
